Paper: PMC3535184
Gene lists read by software from the paper's tables and supplementary files (Rummagene). Names were converted to human gene symbols, whatever the organism studied; row order is not kept.

Column: v1.xml-TABLE_1-Unnamed_1
Genes (17): SLC4A4, ANGPTL1, MYOT, CLDN1, ETV4, FABP6, MRGBP, ROR1, FUT1, CEP72, TRIB3, IFITM1, ENDOD1, ANO5, SMPDL3A, ACAN, IFITM3
